Paper: PMC4250314
Gene lists read by software from the paper's tables and supplementary files (Rummagene). Names were converted to human gene symbols, whatever the organism studied; row order is not kept.

Column: v1.xml-Table_1-Symbol
Genes (79): GDF15 ZBED8 CPA4 COX20 FBXW10B ANKRD11 SCAI HSPA1B IFT25 PIK3R3 ZFP69B DDIT3 ZNF699 KLRC4 ADGRA3 FANCB MASTL CDK1 SPX H3C1 LRRCC1 CYP1B1 NMU SOS1 KLRC4-KLRK1 TAS2R31 U2AF1L4 WDHD1 ORC1 H2AC15 BMP4 MMP1 SKP2 GPR137C ARRB1 CTH SLC5A4 TANC2 ESCO2 CLSPN TNFSF18 EEIG2 SYT1 NOL7 MC3R HSPA1A FAM111B IL24 SLC38A4 CENPI OLAH TFAP2C HMGCS1 UFM1 PLK4 ID2 MMS22L TGFBR3 MXD1 CYP1A1 RAB7A CASP4 SERTAD4 CDCA3 CSNK1G1 DSEL GMNN GTPBP2 LLPH CCNE2 EIF4A2 S100A4 ASNS KATNAL1 TRIML2 FABP4 SLC16A1 TXNIP SLFN5

Column: v1.xml-Table_2-Symbol
Genes (49): ID2 HSPA1B GMNN CSNK1G1 CTH FAM111B CASP4 TRIML2 KATNAL1 UFM1 KLRC4-KLRK1 HSPA1A TXNIP SOS1 CYP1B1 DSEL ZBED8 CENPI IL24 NMU TGFBR3 ASNS SLFN5 EEIG2 SLC5A4 MMP1 SYT1 ARRB1 MXD1 KLRC4 SKP2 GDF15 U2AF1L4 TFAP2C CDCA3 GPR137C COX20 RNF185 CPA4 CXCL2 H2AC15 DDIT3 EIF4A2 ZFP69B SLC16A1 SPX MASTL GTPBP2 ORC1

Column: v1.xml-Table_5-Symbol
Genes (5): TXNIP FABP4 DDIT3 IL24 SPX
